Paper: PMC8431668
Source: Rummagene, which extracts columns of genes from supplementary tables. Genes are given as human symbols even where the study used another organism, and not in the table's order.

Column: cancers-13-04355.nxml--Target
Caption: for this reason not included in the networks of Figure 1 are listed in **Table 1**  List of miRNA target interactions and relative drugs not included in the Figure 1 networksYAP1miR-34a, MYCN, TP53, TRIM8KPNA3MALAT1NID1IL6VDRSOD2NUMB, CD44, KRT20, SOX2
Genes (6): IL6 KPNA3 NID1 SOD2 VDR YAP1
